Gene lists read by software from the paper's tables and supplementary files (Rummagene). Names were converted to human gene symbols, whatever the organism studied; row order is not kept.

Genes (8): HRAS, MYD88, PML, CSF1, NFKB1, TGFB1, ACTN1, GAS6
Column: biomolecules-10-00318.nxml--Symbol_Gene_Name

Genes (9): ANXA1, EPHA3, LYN, HSPA1B, INSR, EGFR, TGFB1, DAXX, ANXA2
Column: biomolecules-10-00318.nxml--Symbol_Gene_name

Paper: PMC7072688
